Paper: PMC11175971
Source: Rummagene, which extracts columns of genes from supplementary tables. Genes are given as human symbols even where the study used another organism, and not in the table's order.

Column: medi-103-e38581.nxml-Table_2-Gene; medi-103-e38581.nxml-Table_3-Unnamed_0
Genes (8): CBX2 CDCA2 CDCA3 CDCA4 CDCA5 CDCA7 CDCA8 NUF2

Column: medi-103-e38581.nxml-Table_5-Gene
Genes (7): PDS5A PDS5B SERTAD1 SERTAD2 SERTAD3 SERTAD4 SMC1A
